Source: Rummagene, which extracts columns of genes from supplementary tables. Genes are given as human symbols even where the study used another organism, and not in the table's order.

Genes (317): ABCA2 ABCC12 ADAM22 ADARB2 ADCY1 ADPRHL1 ALDH4A1 ANK1 ANKRD33B AP1M1 ARHGAP26 ARHGAP35 ARHGEF38 ARL10 ARMC9 ARMCX6 ATF6 AXIN1 B4GALT1 BACC1 BDKRB2 BIRC5 BORCS5 BRI3BP BTBD9 C11orf87 C2orf72 CABLES1 CALN1 CAMK2A CAMKV CASKIN1 CBX6 CCDC127 CD300LF CD59 CDC42EP3 CDH22 CDHR3 CDKN2B CEACAM19 CEND1 CEP43 CEP57L1 CERK CERS1 CES3 CFAP157 CFLAR CHRNA1 CIITA CLEC4F CLIP2 CLNK CLPB CNTNAP5 COL12A1 COL20A1 COL8A2 CREBBP CSNK2A1 CYP20A1 CYP4F3 DDOST DIPK2B DNAAF9 DNAJC10 DNM1L ELAPOR1 EME2 EPB41L5 EPN1 ESR2 EXOC4 EXOC7 FAM227A FBXO22 FBXO44 FCGR3B FGD2 FGF13 FLRT2 FOXK1 FOXO4 FOXRED2 FPGT FRAT1 FZD1 GAN GANC GCNT3 GDPD1 GLCE GNAI3 GPAT4 GPATCH2L GPRIN1 GRAMD4 GRK6 GTSE1 HIC1 HIC2 HIP1R HIPK2 ICA1L IGFBP5 IKZF1 IKZF3 IL17REL IL31RA ING5 IQCE IRGQ ITPK1 ITPRIPL2 KAT7 KCNA2 KCNG4 KCNJ12 KCNQ2 KDSR KIAA0513 KIAA1614 KIFC3 KLF15 KNDC1 KREMEN1 KREMEN2 KRIT1 KSR2 KYAT1 LANCL3 LCOR LDAH LHFPL6 LIMD1 LIPG LPP LRATD1 LRRC2 LTO1 MAFK MANEAL MARCHF8 MAS1 MAVS MBP MCUR1 MECP2 MGME1 MGMT MLLT1 MON1B MPRIP MRGBP MTNAP1 MXRA8 N4BP1 NANOG NCAPH NCBP3 NCKAP1 NDOR1 NEDD4L NEFL NFIC NKAIN3 NOL12 NPTX1 NRDE2 NSD3 NSL1 NSUN4 NT5C1A NTRK2 NXPH3 OLIG1 OR4D9 OR4N2 OR51L1 OTOP3 P2RX6 PAK2 PCNX4 PCYT2 PEDS1 PEX26 PGBD5 PIAS3 PIK3C3 PLA2G2D PLCXD1 PLCXD2 PLEKHG4B POLR3H PPP1R12B PPP1R3B PPP1R9B PRCD PRDM16 PRICKLE2 PRPF38A PRR23D1 PRR23D2 PSD4 PTCD1 PTCD3 RAB21 RAB26 RAB40C RBM8A RCN2 RELT RFX2 RHOD RHPN1 RIMS1 RNF4 RPL37 SACK1G SAMD5 SARM1 SCN4A SCRT1 SDC3 SEC61A1 SEMA4G SFXN5 SH3PXD2A SHOX SHROOM4 SLC17A9 SLC19A1 SLC19A3 SLC22A23 SLC22A7 SLC25A32 SLC26A2 SLC67A2 SLC6A8 SLFN12L SMAD2 SMIM10L2A SNX8 SORBS1 SPATA2L SPATS1 SPOUT1 SPRING1 SPRYD3 SQSTM1 SRD5A1 ST3GAL1 ST3GAL2 ST8SIA5 TBC1D14 TBC1D16 TBC1D24 TBC1D30 TBC1D5 TCAF1 TCEANC2 TDRD1 TECPR1 TF TFCP2L1 TFDP2 TMC6 TMEM184A TMEM255B TMEM65 TMEM80 TNFAIP2 TNIP2 TOM1L2 TOR4A TP73 TPBGL TPM3 TPMT TPPP TRIM56 TRIM71 TRPM6 TSHZ2 TSPAN11 TTC7B TYRO3 UBA52 UBAP2 UBE3B USP20 VAV3 VDR VOPP1 VWC2 WNT7B WTIP WWC1 XKR4 YTHDC1 ZFP3 ZMIZ2 ZNF26 ZNF362 ZNF383 ZNF445 ZNF483 ZNF554 ZNF561 ZNF587 ZNF699 ZNF70 ZNF707 ZNF891 ZSCAN20 ZSWIM1
Column: 10571_2026_1816_MOESM4_ESM.xlsx-Candidate_targets_human-Target_gene

Genes (31): ARL10 ATF6 BDKRB2 CABLES1 CBX6 CDC42EP3 CEND1 COL12A1 COL8A2 GDPD1 GRAMD4 HIC2 IKZF1 IRGQ KCNA2 LCOR MPRIP NEDD4L NSUN4 OLIG1 PCYT2 PEX26 PRDM16 SDC3 SH3PXD2A TBC1D16 TFCP2L1 TMEM184A TRIM56 USP20 ZSWIM1
Column: 10571_2026_1816_MOESM4_ESM.xlsx-Cross-species_shared-Symbol_upper; 10571_2026_1816_MOESM4_ESM.xlsx-Cross-species_shared-Human_gene

Paper: PMC13785481
